Source: Rummagene, which extracts columns of genes from supplementary tables. Genes are given as human symbols even where the study used another organism, and not in the table's order.

Genes (6): HSPA12A, HSPH1, HSPA1L, GAPDH, HSPA5, HSPA6
Column: 12891_2025_8827_MOESM1_ESM.xlsx-Table_S2-Table_S2_Sequences_of_primers_used_quantitative_real-time_PCR

Genes (34): CHORDC1, GUCY1B1, BAG3, TFRC, MRPL18, PGLYRP1, HIF1A, JUN, ITGB2, DNAJC10, HSPA1L, RPA3, RANBP2, KDR, POM121, FADD, COL4A6, NUP58, HSPA5, SLC12A2, MAPK3, GMEB1, LMAN2, ZFP36, HSPA6, FKBP5, RPA1, HSPH1, CASP6, NPAS2, DNAJB14, NUP153, NUP188, HSPA12A
Column: 12891_2025_8827_MOESM1_ESM.xlsx-Table_S3-Table_S3_The_expression_profiles_of_the_HSRs

Paper: PMC12139309
